Paper: PMC12230625
Source: Rummagene, which extracts columns of genes from supplementary tables. Genes are given as human symbols even where the study used another organism, and not in the table's order.

Column: CTM2-15-e70386.nxml-TABLE_1-Unnamed_1
Genes (9): ARID2 CASP8 CDKN2A EPHA2 FAT1 HRAS NOTCH1 PIK3CA TP53
